Gene lists read by software from the paper's tables and supplementary files (Rummagene). Names were converted to human gene symbols, whatever the organism studied; row order is not kept.

Genes (359): AAK1, ABL2, ACVR1, ACVR1B, ACVR2A, ACVR2B, ACVRL1, AKT1, AKT2, AKT3, ALK, ANKK1, AURKA, AURKB, AURKC, AXL, BLK, BMP2K, BMPR1A, BMPR1B, BMPR2, BMX, BRAF, BRSK1, BRSK2, BTK, BUB1, CAMK1, CAMK1D, CAMK1G, CAMK2A, CAMK2B, CAMK2D, CAMK2G, CAMK4, CAMKK1, CAMKK2, CASK, CDC42BPA, CDC42BPB, CDC42BPG, CDK11A, CDK11B, CDK13, CDK14, CDK15, CDK16, CDK17, CDK18, CDK2, CDK3, CDK4, CDK5, CDK7, CDK8, CDK9, CDKL1, CDKL2, CDKL3, CDKL5, CHEK1, CHEK2, CHUK, CILK1, CIT, CLK1, CLK2, CLK3, CLK4, COQ8A, COQ8B, CSF1R, CSK, CSNK1A1, CSNK1A1L, CSNK1D, CSNK1E, CSNK1G1, CSNK1G2, CSNK1G3, CSNK2A1, CSNK2A2, DAPK1, DAPK2, DAPK3, DCLK1, DCLK2, DCLK3, DDR1, DDR2, DMPK, DSTYK, DYRK1A, DYRK1B, DYRK2, EGFR, EIF2AK1, EIF2AK2, EPHA1, EPHA2, EPHA3, EPHA4, EPHA5, EPHA6, EPHA7, EPHA8, EPHB1, EPHB2, EPHB3, EPHB4, EPHB6, ERBB2, ERBB3, ERBB4, ERN1, FER, FES, FGFR1, FGFR2, FGFR3, FGFR4, FGR, FLT1, FLT3, FLT4, FRK, FYN, GAK, GRK1, GRK2, GRK3, GRK4, GRK7, GSK3A, GSK3B, HASPIN, HCK, HIPK1, HIPK2, HIPK3, HIPK4, HUNK, IGF1R, IKBKB, IKBKE, INSR, INSRR, IRAK1, IRAK3, IRAK4, ITK, KDR, KIT, LATS1, LATS2, LCK, LIMK1, LIMK2, LRRK2, LTK, LYN, MAK, MAP2K1, MAP2K2, MAP2K3, MAP2K4, MAP2K5, MAP2K6, MAP2K7, MAP3K1, MAP3K10, MAP3K11, MAP3K13, MAP3K15, MAP3K19, MAP3K2, MAP3K20, MAP3K3, MAP3K4, MAP3K5, MAP3K6, MAP3K9, MAP4K1, MAP4K2, MAP4K3, MAP4K4, MAP4K5, MAPK1, MAPK10, MAPK15, MAPK3, MAPK7, MAPK8, MAPK9, MAPKAPK2, MAPKAPK5, MARK1, MARK2, MARK3, MARK4, MAST1, MATK, MELK, MERTK, MET, MINK1, MKNK1, MKNK2, MST1, MST1R, MTOR, MUSK, MYLK, MYLK2, MYLK4, MYO3A, MYO3B, NEK1, NEK10, NEK11, NEK2, NEK3, NEK4, NEK5, NEK6, NEK7, NEK9, NIM1K, NLK, NTRK1, NTRK2, NTRK3, NUAK1, NUAK2, OSR1, PAK1, PAK2, PAK3, PAK4, PAK5, PAK6, PDGFRA, PDGFRB, PDPK1, PHKG1, PHKG2, PI4KB, PIK3C2B, PIK3C2G, PIK3C3, PIK3CA, PIK3CB, PIK3CD, PIK3CG, PIKFYVE, PIM1, PIM2, PIM3, PIP4K2B, PIP4K2C, PIP5K1A, PIP5K1C, PKMYT1, PKN1, PKN2, PLK1, PLK2, PLK3, PLK4, PRKCD, PRKCE, PRKCH, PRKCI, PRKCQ, PRKD1, PRKD2, PRKD3, PRKG1, PRKG2, PRKX, PTK2, PTK2B, PTK6, RAF1, RET, RIOK1, RIOK2, RIOK3, RIPK1, RIPK2, RIPK4, ROCK1, ROCK2, ROS1, RPS6KB1, SBK1, SGK1, SGK2, SGK3, SIK2, SIK3, SLK, SNRK, SRC, SRMS, SRPK1, SRPK2, SRPK3, STK10, STK11, STK16, STK17A, STK17B, STK24, STK25, STK26, STK3, STK32A, STK32B, STK32C, STK33, STK35, STK36, STK38L, STK39, SYK, TAOK1, TAOK2, TAOK3, TBK1, TEC, TEK, TESK1, TGFBR1, TGFBR2, TIE1, TLK1, TLK2, TNIK, TNK1, TNK2, TNNI3K, TRPM6, TSSK1B, TSSK3, TTK, TXK, TYRO3, ULK1, ULK2, ULK3, VRK2, WEE1, WEE2, WNK1, WNK2, WNK3, WNK4, ZAP70
Column: NIHMS882886-supplement-2.xlsx-DiscoverX_kinase_profiling-DiscoveRx_Gene_Symbol
Caption: circles. (Score is percent relative to DMSO control. Smaller numbers indicate stronger binding.) See **Table S1**

Genes (389): AAK1, ABL1, ABL2, ACVR1, ACVR1B, ACVR2A, ACVR2B, ACVRL1, AKT1, AKT2, AKT3, ALK, ANKK1, AURKA, AURKB, AURKC, AXL, BLK, BMP2K, BMPR1A, BMPR1B, BMPR2, BMX, BRAF, BRSK1, BRSK2, BTK, BUB1, CAMK1, CAMK1D, CAMK1G, CAMK2A, CAMK2B, CAMK2D, CAMK2G, CAMK4, CAMKK1, CAMKK2, CASK, CDC42BPA, CDC42BPB, CDC42BPG, CDK11A, CDK11B, CDK13, CDK14, CDK15, CDK16, CDK17, CDK18, CDK19, CDK2, CDK3, CDK4, CDK5, CDK7, CDK8, CDK9, CDKL1, CDKL2, CDKL3, CDKL5, CHEK1, CHEK2, CHUK, CILK1, CIT, CLK1, CLK2, CLK3, CLK4, COQ8A, COQ8B, CSF1R, CSK, CSNK1A1, CSNK1A1L, CSNK1D, CSNK1E, CSNK1G1, CSNK1G2, CSNK1G3, CSNK2A1, CSNK2A2, DAPK1, DAPK2, DAPK3, DCLK1, DCLK2, DCLK3, DDR1, DDR2, DMPK, DSTYK, DYRK1A, DYRK1B, DYRK2, EGFR, EIF2AK1, EIF2AK2, EIF2AK4, EPHA1, EPHA2, EPHA3, EPHA4, EPHA5, EPHA6, EPHA7, EPHA8, EPHB1, EPHB2, EPHB3, EPHB4, EPHB6, ERBB2, ERBB3, ERBB4, ERN1, FER, FES, FGFR1, FGFR2, FGFR3, FGFR4, FGR, FLT1, FLT3, FLT4, FRK, FYN, GAK, GRK1, GRK2, GRK3, GRK4, GRK7, GSK3A, GSK3B, HASPIN, HCK, HIPK1, HIPK2, HIPK3, HIPK4, HUNK, IGF1R, IKBKB, IKBKE, INSR, INSRR, IRAK1, IRAK3, IRAK4, ITK, JAK1, JAK2, JAK3, KDR, KIT, LATS1, LATS2, LCK, LIMK1, LIMK2, LRRK2, LTK, LYN, MAK, MAP2K1, MAP2K2, MAP2K3, MAP2K4, MAP2K5, MAP2K6, MAP2K7, MAP3K1, MAP3K10, MAP3K11, MAP3K12, MAP3K13, MAP3K14, MAP3K15, MAP3K19, MAP3K2, MAP3K20, MAP3K3, MAP3K4, MAP3K5, MAP3K6, MAP3K7, MAP3K9, MAP4K1, MAP4K2, MAP4K3, MAP4K4, MAP4K5, MAPK1, MAPK10, MAPK11, MAPK12, MAPK13, MAPK14, MAPK15, MAPK3, MAPK4, MAPK6, MAPK7, MAPK8, MAPK9, MAPKAPK2, MAPKAPK5, MARK1, MARK2, MARK3, MARK4, MAST1, MATK, MELK, MERTK, MET, MINK1, MKNK1, MKNK2, MST1R, MTOR, MUSK, MYLK, MYLK2, MYLK3, MYLK4, MYO3A, MYO3B, NEK1, NEK10, NEK11, NEK2, NEK3, NEK4, NEK5, NEK6, NEK7, NEK9, NLK, NTRK1, NTRK2, NTRK3, NUAK1, NUAK2, OXSR1, PAK1, PAK2, PAK3, PAK4, PAK5, PAK6, PDGFRA, PDGFRB, PDPK1, PHKG1, PHKG2, PI4KB, PIK3C2B, PIK3C2G, PIK3C3, PIK3CA, PIK3CB, PIK3CD, PIK3CG, PIKFYVE, PIM1, PIM2, PIM3, PIP4K2B, PIP4K2C, PIP5K1A, PIP5K1C, PKMYT1, PKN1, PKN2, PLK1, PLK2, PLK3, PLK4, PNCK, PRKAA1, PRKAA2, PRKACA, PRKACB, PRKCD, PRKCE, PRKCH, PRKCI, PRKCQ, PRKD1, PRKD2, PRKD3, PRKG1, PRKG2, PRKX, PRP4K, PTK2, PTK2B, PTK6, RAF1, RET, RIOK1, RIOK2, RIOK3, RIPK1, RIPK2, RIPK4, ROCK1, ROCK2, ROS1, RPS6KA1, RPS6KA2, RPS6KA3, RPS6KA4, RPS6KA5, RPS6KA6, RPS6KB1, SBK1, SGK1, SGK2, SGK3, SIK1, SIK2, SLK, SNRK, SRC, SRMS, SRPK1, SRPK2, SRPK3, STK10, STK11, STK16, STK17A, STK17B, STK24, STK25, STK26, STK3, STK32A, STK32B, STK32C, STK33, STK35, STK36, STK38, STK38L, STK39, STK4, SYK, TAOK1, TAOK2, TAOK3, TBK1, TEC, TEK, TESK1, TGFBR1, TGFBR2, TIE1, TLK1, TLK2, TNIK, TNK1, TNK2, TNNI3K, TRPM6, TSSK1B, TSSK3, TTK, TXK, TYK2, TYRO3, ULK1, ULK2, ULK3, VRK2, WEE1, WEE2, WNK1, WNK2, WNK3, WNK4, YES1, ZAP70
Column: NIHMS882886-supplement-2.xlsx-DiscoverX_kinase_profiling-Entrez_Gene_Symbol
Caption: circles. (Score is percent relative to DMSO control. Smaller numbers indicate stronger binding.) See **Table S1**

Paper: PMC5549921
